Paper: PMC11065710
Source: Rummagene, which extracts columns of genes from supplementary tables. Genes are given as human symbols even where the study used another organism, and not in the table's order.

Column: ab-23-0185.nxml-Table_2-Gene
Genes (5): FGFR4, FGFR3, FGFRL1, FGFR2, FGFR1
